Paper: PMC7318434
Gene lists read by software from the paper's tables and supplementary files (Rummagene). Names were converted to human gene symbols, whatever the organism studied; row order is not kept.

Column: 12860_2020_288_MOESM6_ESM.xlsx-Control_protein2gene-To
Caption: The UniProt-converted protein lists to their human gene equivalents are available in Additional file **6**  Additional file 6. Lists of the UniProt-converted proteins (multiple species) to their human gene equivalents
Genes (315): STEAP1B, ATP1A4, PLCD1, MFGE8, CD47, SLC9A6, TFRC, HSPA5, CPNE3, TGFBR2, TMX3, VASN, EPHB4, HSP90AB1, IL16, ITGA6, SERPINB12, TENM3, ABCC4, IL6ST, SLC20A1, TRIM23, ITGA5, ACTB, PTH1R, FN1, CEMIP, KRT2, CD44, ITGB7, SCARA3, ABCC1, ENDOD1, DDR2, TMED10, UGDH, SND1, ICAM3, NUCB1, TMEM63B, KRT77, DSP, COL6A3, PRSS1, FZD7, PLPP3, JUP, LRP1, NECTIN3, MTHFD1, NPR2, ITGB5, FZD2, COL6A2, CADM1, MSN, DAG1, EIF4A1, CSN3, ROR2, RAP1B, SLC16A3, HSP90B1, CALM2, ITGA1, TSPAN6, SLC39A14, HRNR, ARF6, ANXA2, MPZL1, KPRP, PLXNB2, ITGA11, RAB7A, PTK7, TRIL, SLC12A2, EDIL3, IQGAP1, TPBG, PTPRA, SLC12A4, KPNB1, PRNP, CTHRC1, ALDOC, ARF1, PIP, NUCB2, ENPP1, SLC25A3, FLRT2, NAPA, SYPL1, ANXA6, COPA, VCAM1, ENPP3, CAPN1, CPNE5, CD109, CANX, EEF1A1, LRPAP1, CPNE4, MYH9, ITGA10, LCN1, CPNE2, ARHGEF1, UBR4, EFNB1, LAMC1, UGGT1, NECTIN1, PTPRG, DLG1, SLC5A3, STEAP3, DSG1, PTPRJ, CALU, PDIA3, NCKAP1, CDC42, SLC1A5, GPC1, CACNA1F, FLG2, PDGFRA, KRT19, ALCAM, ANXA5, EMP3, KRT1, GNAI2, S100A6, SLC2A5, MME, ATP2B1, ENO1, ARG1, TXN, SGCD, KRT6C, ADAM10, A2M, CPM, CPNE9, S100A10, CNP, STEAP1, FERMT2, AXL, ROBO1, PTGFRN, DLG2, HSPA4, SERINC1, PLOD1, SLC9A1, DGKI, NLGN2, CYFIP2, ARF4, HSPA8, HM13, HYOU1, AHNAK, KRT17, SLC4A2, PLOD2, CALR, CD99, PKM, CD276, ITGB1, CAPN2, TXNDC5, PRR4, THBS1, UBC, ASPH, MXRA8, ENG, SLC2A1, CSRP1, THY1, ATP8B4, SLC2A3, CSTA, RAB1A, ISLR, MYO15A, ADAM17, DYNC1H1, COL3A1, UGP2, NT5E, CSN2, EPHA10, NOTCH2, PFN1, PIEZO1, NPTN, CSN1S1, GOT2, EPHA2, HSP90AA1, PPIA, CP, HSPA9, BSN, KRT14, ATP5F1A, GPC6, CDH13, SLC5A6, ATP1A1, KRT6B, ATP5F1B, ANXA1, SLC26A2, FAP, KRT16, LAMP2, ROS1, S100A7, LNPEP, NDRG1, CDH11, FOLH1, EPHA5, LTF, MMP14, FZD1, RAB1B, CPNE6, KRT4, CAPNS1, DSC3, RAB5C, SCAMP3, PDGFRB, LIPH, CPNE8, APOE, SIRPB1, KRT9, TGFBR3, STOM, ITGA3, HSPA6, CD151, CACNA2D1, YWHAE, SERPINH1, EHD2, CDC50A, SCPEP1, ACTBL2, ANXA8, RAB34, EPHA4, FLNA, CDSN, RAP1A, ARF5, AHSG, CSPG4, SDK2, RAB14, CYFIP1, TUBB2A, ALB, ACTG1, IGF1R, SEZ6L2, EEF2, DCD, VTN, NRP2, SLC4A4, RECK, MELTF, SLC3A2, KRT78, KRT15, CTSD, TLN1, EGFR, KRT24, CLU, ANO6, LDLR, ITPR2, RAC1, ECE1, EWSR1, CPNE7, IGF2R, CALD1, MET, SDC3, PLXNA1, SGCB, COL6A1, GNAI3, P4HB, VPS35, CLIC4, KRT13, KRT6A, ARF3

Column: 12860_2020_288_MOESM6_ESM.xlsx-Cytokine_protein2gene-To
Genes (246): PDIA6, CPM, PTGFRN, KRT4, PTPRA, ROBO1, ITGA1, UBR4, FOLR2, YWHAE, SLC5A3, KRT1, LAMP2, NECTIN1, CDC50A, ITGB1, RAB35, HM13, RAB1A, KRT3, FLRT2, ATP2B4, LRRC8A, EWSR1, PIP, PXDN, KRT78, SDC3, CALR, FZD2, ITGA6, CADM1, AHSG, CSPG4, P4HB, CDH13, KRT6B, HSPA5, ARF4, NECTIN3, CD109, SLC1A5, COL3A1, S100A6, MME, LMAN1, LDLR, VAPA, SLC30A1, SERPINH1, SLC20A1, CSTA, GOT2, ACTG1, S100A9, PDZD2, DDR2, SLC9A1, SERINC1, PKM, ECE1, DAG1, SLC2A14, NPEPPS, KPRP, PPIA, AXL, HYOU1, ANXA2, DSG1, PDGFRB, RAB4A, RECK, SLC4A4, SDC2, FLNB, MMP14, RAB14, RAB43, EIF4A1, DYNC1H1, ITGB7, LRP1, APOE, FZD7, CSN2, ABCC4, SGCD, ALB, ADAM10, KRT17, TUBA1A, LCN1, CALU, JUP, ATP1A1, SLC3A2, NUCB2, SLC7A2, SLC12A2, TLN1, STEAP3, NT5E, PTK7, MET, LTF, S100A7, FLG2, IQGAP1, SIRPB1, EMP3, RAB4B, PDIA3, SDK2, HSPA9, INSR, ABCC1, RAB8A, KRT14, HSPA8, LYZ, FAP, HSP90B1, KRT6A, CSRP1, CD47, COL12A1, SLC4A2, SLC39A14, CSN3, FZD1, SERPINA1, TGM1, HSP90AB1, MPZL1, MFGE8, NRP2, SLC38A5, CALD1, THBS1, PLXNB2, PIEZO1, TFRC, CD276, LAMC1, KRT6C, FOLR1, ITGA5, ENO1, COL6A1, RAB3A, EEF1A1, COL6A2, KRT16, PDIA4, ITGB5, FN1, ANO6, PLXNB1, SYPL1, KRT2, RAB8B, ENDOD1, CD44, LRPAP1, KPNB1, KRT8, PTPRG, CSN1S1, VASN, ENG, KRT13, GNAI2, NPTN, EPHA2, CP, FLNA, PLOD1, SLC2A3, PLPP3, CKAP5, KIRREL1, ATP2B1, BMP7, KRT15, CLU, EGFR, COPB1, EEF2, LRRC8D, TXN, ATP12A, EDIL3, CDH11, RAB10, MELTF, NRP1, ITGA11, KRT77, KRT9, EPHA4, DSP, ALDOA, SLC38A2, EFNB1, ANXA5, ANXA1, LPAR1, CACNA2D1, ACTB, RAB1B, DCD, KRT19, NOTCH2, SLC12A4, PLXNA1, RAB34, RAB3B, PKP1, SLC2A1, SLC1A3, TNPO1, ACTN1, LNPEP, PRNP, SLC16A3, PRDX1, CEMIP2, ITGA3, TENM3, HRNR, STOM, VPS35, VCAM1, ACTN4, PLCD1, ANXA6, SLC25A3, ATP1A4, IGF1R, ADAM17, ENPP1, ITGB2, PLOD2, ALCAM, AHNAK
